Paper: PMC7494900
Source: Rummagene, which extracts columns of genes from supplementary tables. Genes are given as human symbols even where the study used another organism, and not in the table's order.

Column: 41598_2020_71315_MOESM2_ESM.xlsx-top-deregulated_genes_filterd_c-TargetID
Caption: Supplementary file2
Genes (736): TFPI2, TRAPPC4, MGMT, UBE2L6, SPRR1A, MTERF3, RASL11B, A4GALT, SPRR2D, MFF, DCPS, FST, ZNF365, CIDEB, PTGER2, CKMT1A, BTG2, ITGB1BP1, PLOD2, ZDHHC8, ECM1, SERPINE1, SRPX2, ZCWPW1, LOX, SLX1A, DHRS4L2, TNNT1, KLK8, TSPAN1, OXCT2, ARFGAP3, BFSP1, SLC2A8, ABCB6, SIK3, PABPC1L, TGFB1I1, EMILIN2, SIPA1, IRAK3, RNF26, FBXO32, RAPGEF5, CPS1, ADGRL2, CCL2, AP3M2, USP14, GSDMC, ST13, AKR1C2, GPSM1, TGM2, NUAK1, MSANTD4, E2F5, TMEM98, TPD52, NMU, ALDH1A3, TSTD1, TMEM158, IFI27, MAP4K2, ZC3H12A, TRIM29, KITLG, TSPAN8, GRINA, GALNT18, CYP26A1, SPRR2F, ATP13A1, CACNG6, HSD17B1, CDA, ADARB1, SFRP1, CCPG1, MACF1, HMGA2, AGR2, PKIA, RBBP9, ATP6V1C1, ADRA1B, ZSCAN31, N4BP2L2, FABP5, VRK3, SDSL, CFB, ERLIN2, LGALS1, RPL28, PEX2, PRKDC, NEMP1, MECOM, NUDT7, ANPEP, DLX5, ELAPOR2, ASCL2, IFITM1, SPIRE1, LIPG, ANKRD13A, SNU13, CLDN8, ANXA8L1, ACOX2, SNCG, NAPB, PTDSS1, SH3GLB2, SH2B3, RRBP1, NAV2, IFNLR1, SDHAF3, LPCAT4, ARHGAP23, GAS6, DHTKD1, SYTL3, CBX6, HIPK2, SLC39A2, TM4SF1, LYNX1, COL8A1, PPP2R2B, CLIC4, UGP2, DEFB1, HDDC3, BEX2, MACROD1, IER5L, EEIG2, UBE2C, GKN2, RUNX3, GJB2, LCN2, MGST1, KLK10, MXRA5, LIAS, OLFM1, TNNI2, LTBP3, BEX5, RAB8B, DUSP10, AZIN1, KHDRBS3, S100A9, GPX2, KANK4, KLF9, MSLN, CLP1, ATP6V1E2, MLPH, ARSD, AGO2, RPL8, NEK1, DBNDD1, CA2, PLAAT3, KYNU, STEAP1, EFR3A, CD99L2, EML1, RFTN1, SLC16A3, STAC, URM1, ACTA2, PPP4R1, OASL, CNTN1, NDN, NNMT, VSNL1, KRT34, KRT16, MMP28, RYR1, PTPRM, PPDPF, CLCA2, ANO1, IFIT3, TRNT1, CDKN3, H1-0, CCL5, LPCAT2, NEFL, CHURC1, RIMKLB, BASP1, APP, SLC27A3, RTTN, UGT1A6, CCL20, CRNKL1, SLC7A7, SGCE, FXYD3, DIAPH2, TTC4, MAGED1, OSBPL7, ACO1, COL16A1, RBM4, PON3, MBOAT1, SNX10, MFAP2, TIMM10, PLEC, BEX1, MYADM, TMEM160, JAK1, CRIP1, PLAT, SCGB1A1, SCARA3, ID2, IGFLR1, UBR5, MMP9, PROS1, RTP4, CDS2, ZNF613, LPAR3, DENND11, PIP4P2, KRT4, IL6, TCEA3, ZIC2, CHD7, ADGRL1, RAC3, NUDT18, RNF144A, CTSC, SLC27A2, CMBL, ST14, CMTM8, TMEM150A, HES5, CDH13, TPMT, SLC15A3, HS3ST2, THAP12, CALB2, FOXRED1, CCND2, ZNF618, GNPDA2, NRIP1, GRAMD2A, PPL, BIRC2, AFAP1L2, PPP2R1B, MANBA, PPFIBP2, SYK, UGT2B7, KCTD12, EDAR, RHOD, SLC16A2, NME4, FCMR, GDF15, SERPINB2, PNKP, APCDD1, SEMA5A, APLP2, LCE3D, IDS, GSDMD, R3HCC1, UCKL1, PI3, TSC22D1, MLLT11, MT1H, GSTK1, SERPINA3, FAM111A, GSTA4, SNRNP200, AUTS2, PYCARD, ALDH1L2, ST6GALNAC2, MTMR11, GSN, SDHD, NMB, LRP3, CYP2R1, NASP, ZNF518B, THBS1, GBP6, AKR1B10, KIF16B, CNTNAP2, ALDH4A1, BIN1, CDK6, ITGA5, IRS1, NDRG1, DSTN, DYNC2H1, HSD17B8, CLDN15, TMEM91, SPRR2A, H1-10, SULT1A3, CLCF1, CAVIN3, CAPNS2, STOM, NCAPD3, RNF130, GLIPR2, HSF2BP, DAPL1, TRIML2, CHCHD10, APH1B, STC2, VGLL1, CA9, KRT1, KCTD14, PMAIP1, HBA2, MTDH, TCEA2, UCHL1, KLHL5, EPAS1, LPXN, NSG1, BMP4, PRICKLE1, CBR4, SRGAP3, EMC1, KMT5B, PLAAT4, KRT9, LAMP3, SEMA3A, CUX1, KRCC1, LARP6, P3H3, PNLIPRP3, HMGN2, LIX1L, BET1, H4C8, NUDT1, CYP51A1, BNIP3, ZNF654, NAMPT, AHNAK, CRYAB, CKMT1B, ITM2C, TTC12, DRC4, TSKU, SCRN1, SNX5, RHOBTB3, DOCK5, CLTRN, FOXQ1, PLTP, RCAN1, TEAD2, VIM, ALG9, P3H4, KCNG1, GCA, GRB14, TM4SF19, LGALS7B, KLK5, FTH1, FBXW7, ADA, PLXDC2, ASNS, PANX2, ZNF20, EPSTI1, GAST, IRX5, PAG1, EVL, OLFM4, CDK14, FHL3, PLK2, HES2, DNER, PTRH1, BMP7, HAUS7, PEX1, PTGS2, NOTCH1, KLHL13, PLXNA2, SCMH1, XRN2, ISOC2, ABHD11, TENT5A, ARMCX6, EDARADD, ANO4, CLDN23, TSPAN10, TNFRSF8, SERPINE2, SLC1A3, DPP7, TENT5B, HTRA1, KIF7, ITGB5, TUB, RGL1, SMO, TAGLN, CLDN12, FLRT3, IL20RB, PBX1, TRIP10, PCDH7, TLE4, FZD4, ELOVL4, KHDC1L, AJAP1, FBXO2, PTPRR, DOCK10, FUCA2, UPP1, STARD10, TFG, ZNF816, SYN1, HAND1, CPA4, OPLAH, ECM2, PRKAR1A, ST3GAL1, THBS2, MPPED2, PMP22, RAB31, LAMA3, GNG4, PTHLH, C2CD2, ZNHIT2, GLT8D2, LGALS7, DMRT2, HOXB2, SRPX, KRIT1, EPHX2, PLA2G10, CLMP, DDAH1, IMPA1, CEACAM1, BCL11B, CYP2E1, EEF1A1, TCN1, PFKFB4, FAM133B, S100A4, IGFBP6, SVIL, FLNC, DUSP1, HLTF, PHLDB1, MCOLN1, FOSB, SLFN11, CSTF3, IFI44, PLAC8, SORL1, CPVL, HSPB3, TMEM120A, SH2D5, ABTB3, ACAT1, HOXA2, SLCO3A1, ASIP, CDH2, TUSC3, CYP4V2, DOCK11, EXOC6, TEX2, PDPN, COL18A1, RGS7, PPP1R26, CSF1R, SQLE, CLIC3, VPS50, RRAS, NLRP2, LYN, SYVN1, CAT, RAMP1, PABPC1, ETS2, GALNT5, APOBEC3B, POLR2J, ST6GALNAC5, GALNT14, SPRR2E, TIMP2, POP1, SMAD6, DEFB103B, ACYP1, OSBP2, ERRFI1, CYP2S1, MT1F, CTH, S100A13, BAIAP2L2, IFIT1, TSPAN4, UBE2E2, MATK, SQOR, RAPGEFL1, ANKIB1, LPAR1, AOX1, STX3, ARL14, GAL, POPDC3, PCSK5, CLDN7, RAB17, MOCS1, MAFB, FAM43A, SH3KBP1, SERPINB7, TMEM60, ALDH3A1, CA12, FKBP15, MSMO1, PIK3IP1, RDH16, SLC4A11, SGK1, VEGFC, ENOSF1, PSMB9, UBE2V2, TWIST1, FYN, MMP3, TAGLN3, SULF2, FBXO6, BCAT2, LPIN2, PXDN, TOM1, TPM2, TUBB6, ASB9, PGM1, IL7R, SLC2A3, SPHK1, LCP1, CPNE8, RALGPS1, ZDHHC12, BCL11A, ISG15, MYH10, UBC, MUC1, TMEM171, SACK1A, MTSS1, CYP4F12, AKIRIN1, FAP, DSTYK, HMBS, AGTRAP, SPRR3, S100A8, SEL1L3, PFN2, ATP6V1B1, IL1A, ECHDC2, HYLS1, UBE4B, CHMP2B, GATAD1, POGLUT3, WNT10A, CD14, ZBED2, SYNDIG1, BCAT1, CMKLR2, CDCA2, SOST, SOX7, KRT19, CRABP2, GJA1, MPZL2, DUSP5, GCNT3, STMN3, FLG, MGLL, LY96, TP53I3, NLRX1, PPP2R2C, EPHA2, SLC6A15, KRT6B, PSCA, VAV3, ABCA1, HES4, CD24, LDHC, ADD3, SDCBP, KRT7, SPINK5, ATL1, MATN2, IVD, NPNT, SLC39A8, FAR2, H2AX, LYPD1, NDUFA3, CRIP2, ZSCAN5A, LAMC2, CST6, CGGBP1, TNFSF10, PON2, ESYT2, MDK, SPINK6, ABHD8, ANXA8, C5, MSRA, TRPV6, SFXN2, IFIT2, PODXL, RAB27A, PLIN2, PLD6, GJB6, PSG4, LGALS3BP, GLB1L2, KRT6C, ARL4A, PRSS21, NAAA, FBP1
